Source: Rummagene, which extracts columns of genes from supplementary tables. Genes are given as human symbols even where the study used another organism, and not in the table's order.

Genes (5): CD14, CD19, NCAM1, S100A12, S100A9
Column: fimmu-11-01071.nxml--Marker
Caption: Biotec was added to all tubes and incubated for 5 min at RT. Antibodies (**Table 1**)  Antibodies used for flow cytometryCD16CD3CD19CD56CD14HLA-DRS100A9S100A12

Paper: PMC7280556
